Paper: PMC9393168
Gene lists read by software from the paper's tables and supplementary files (Rummagene). Names were converted to human gene symbols, whatever the organism studied; row order is not kept.

Column: 41598_2022_18358_MOESM2_ESM.docx-0-Gene_Symbol; 41598_2022_18358_MOESM3_ESM.docx-0-Gene_Symbol
Caption: BioGPS database (http://biogps.org/dataset/) and the gene name was confirmed32 and provided in Supplementary Table **S1**  Supplementary Table S1
Genes (182): ACOT13, ACTL6B, ADORA2B, ALCAM, ALDOB, ANK1, APBB1, APOA1, APOC1, ARIH1, ARPC2, ATP5F1C, ATP5MC3, AURKA, BORCS8, C11orf58, CALM3, CCND2, CCT6A, CD53, CD86, CDC23, CDC5L, CDC6, CDK2, CDKN1A, CDX2, CELF2, CENPF, CFAP410, CHGB, CLIP1, CLTC, COL15A1, COL3A1, COX5A, CPSF6, CPT1A, CR2, CSHL1, CSRP2, CUL3, CXADR, CYP1B1, CYP3A5, DDIT4, DDX21, DKK3, DLX2, DNAJB6, EDNRB, EIF1AY, EIF3J, ELAVL1, EMILIN1, EML3, EMP1, EREG, FABP7, G6PC1, GATC, GET1, GFER, GINS1, GLI1, GNB5, GPR162, GSK3A, GSTA1, GZMM, HES1, HMGB3, HNRNPDL, HPRT1, HSPA4L, IARS1, ICMT, IL4R, ITM2A, LAPTM4A, LAPTM4B, LARGE1, LDHA, LHX1, LMNB1, LUC7L3, MAOA, MAP4K4, MAPRE3, MARCO, MRPL19, MSX2, MT1H, MTHFD1, MYL6B, MYO6, NDUFA1, NDUFB1, NEFM, NEU1, NID1, NOC2L, NOVA1, NQO1, NRL, NTS, NUCLEOLIN, OAZ1, OMD, PAH, PDE2A, PDIA6, PFKP, PFN2, PHF1, PKP1, PLCB2, PLCB4, PLOD2, PRKAR1A, PRRG1, PTPN14, PTPRCAP, PTTG1IP, RAB13, RACK1, RARA, RB1, RBM4, RERE, RGS1, RHEB, RHOBTB3, RNPEP, RPL23A, RPL6, RPS28, RPS3A, RSRC2, RSRP1, SEC13, SERPINA3, SHC3, SIK1, SLAMF1, SLC18A1, SLC29A1, SLC44A4, SLC4A2, SLK, SMR3B, SNAPC1, SNRPG, SPAG5, SSX7, STAU2, STK24, STK38, SULT1C2, SYT1, TACSTD2, TANK, TG, TMED9, TMX1, TNFAIP8, TNPO1, TRAK1, TRIM3, TRIM38, TRPV6, TSPAN1, TUBB3, UBE4B, UGT1A5, UMPS, VAPA, VSIG4, YBX3, YWHAZ, ZMYND10, ZNF135

Column: 41598_2022_18358_MOESM2_ESM.docx-0-Gene_Symbol_1; 41598_2022_18358_MOESM3_ESM.docx-0-Gene_Symbol_1
Caption: BioGPS database (http://biogps.org/dataset/) and the gene name was confirmed32 and provided in Supplementary Table **S1**  Supplementary Table S1
Genes (179): AATF, ABCD3, ACAA2, ACO1, ACTR1A, AFM, AGL, AHSG, ALG11, ALG13, ALPI, ASS1, ATP5MG, BAIAP3, BCS1L, BLM, C7, C8A, CCNG2, CD22, CD37, CDKL1, CDKN1A, CDSN, CHD1, CKS2, CLCNKB, CLDN4, CLIC1, COPS3, COX6A1, CPA1, CPM, CRMP1, CSF3R, CSNK1A1, CSRP3, CTCF, CTNNA2, CTSS, CYCS, DCX, DENND2B, DGKD, DHFR, DPP4, EEF1E1, EFNB1, EIF3C, EIF3G, EIF5, FAIM2, FBN1, FGA, FKBP5, FRZB, GALC, GDF10, GFRA2, GGT5, GJA1, GJB5, GLRB, GLRX, GMFB, GNAS, GNGT1, GPNMB, GRIA2, GSTM1, H4C11, HAPLN1, HDAC9, HK3, HMGCS1, HSPA1B, HSPA4, HSPD1, HSPG2, IFRD1, IGFBP5, IL18, ISG15, ITGAE, JAG1, KARS1, KRT17, LAMP1, LAMP2, LMO4, LRP1, LUM, MAP1LC3B, MATR3, MCL1, MEF2C, MEST, MFAP2, MMP12, MMP2, MRPL58, MT1X, MYH11, MYL12B, NAP1L1, NCOR2, NDEL1, NDUFB5, NMT2, NUCB2, P3H3, PAPPA, PARP1, PCNX4, PCOLCE, PCSK5, PDIA3, PIGF, PLA2G1B, PLAT, PMPCB, POLE2, PPIH, PPRC1, PRAME, PROM1, PSMB1, PSMD9, PTP4A2, RAB14, RANBP3, RAPGEF4, RBM39, RGS1, RPA2, RPL27A, RPL5, RPS15, RPS17, RRAD, SAMM50, SATB1, SEC63, SELENOP, SEMA3C, SERPINA1, SERPINA6, SERPING1, SKP1, SLC25A5, SLC26A2, SLC2A3, SLC6A1, SLC8A1, SMNDC1, SNRPA1, SNRPF, SOX11, SPI1, SREBF2, SRPRA, SRSF11, ST13, STOM, SYN3, SYNCRIP, TFAP2C, TFDP2, TJP1, TMED2, TOX, UGT1A10, WARS1, WIF1, WIPF1, WT1, YBX1, YWHAZ, ZNF189

Column: 41598_2022_Article_18358.nxml--Gene_symbol
Caption: A total of **3**  Molecular attributes of the identified thirty-five human immune responsive genesSERPINA6GLI1MAOAMMP12AURKASLC29A1PARP1RARASREBF2CDK2MMP2ADORA2BGSK3APLA2G1BLDHACYP1B1MCL1G6PCCTSSDHFRNQO1DPP4ICMTNCOR2PDE2AHDAC9SLC8A1CYPGRIA2EDNRBPTPRCAPCPA1SLC6A1CPT1APTPN14
Genes (35): ADORA2B, AURKA, CDK2, CPA1, CPT1A, CTSS, CYP1B1, DHFR, DPP4, EDNRB, G6PC1, GLI1, GRIA2, GSK3A, HDAC9, ICMT, LDHA, MAOA, MCL1, MMP12, MMP2, NCOR2, NQO1, PARP1, PDE2A, PLA2G1B, PPIG, PTPN14, PTPRCAP, RARA, SERPINA6, SLC29A1, SLC6A1, SLC8A1, SREBF2
